Paper: PMC7349732
Source: Rummagene, which extracts columns of genes from supplementary tables. Genes are given as human symbols even where the study used another organism, and not in the table's order.

Column: genes-11-00694.nxml--oGPCR
Caption: oGPCRs to symptoms of anxiety, mood disorders, or their pharmacological treatment, as shown in **Table 1**  Results of human and animal studies indicating the involvement of oGPCRs in mood and anxiety disordersBAI2GPR56ACCAPAELRH9, ML1XRAIG-2
Genes (10): GPR88, GPR37, GPR52, ADGRG1, GPR158, ADGRB2, GPR26, GPR3, GPR50, GPRC5B
